Paper: PMC10562474
Source: Rummagene, which extracts columns of genes from supplementary tables. Genes are given as human symbols even where the study used another organism, and not in the table's order.

Column: 41467_2023_42016_MOESM6_ESM.xlsx-Fig3f_pfisher-geneid_short
Caption: Source Data
Genes (177): ABHD4, ADA, ADA2, AFMID, ALCAM, ANXA3, ARL4D, ARMC1, ATG12, ATP6V0E2, B4GALT4, C9orf78, CASP3, CAVIN3, CCKBR, CCNC, CD151, CDA, CDIP1, CDK6, CEMIP2, CENPM, CENPU, CEP85, CHCHD2, CHURC1, CLTA, CNTRL, COL13A1, CPNE1, CRYZ, CSNK2A2, CXCL12, DCAF13, DCAF4, DCXR, DDX20, DDX27, DNAJC15, DUS3L, DUSP4, EIF5A, EXOC2, EXOC3, EXOSC3, FAM177A1, FANCL, FAT3, FBLN1, FDFT1, FGD4, FHL2, FKBP5, FN1, G3BP1, GRAMD1A, GSTA4, GSTO1, GTF2A2, GTPBP3, HAS2, HES6, HEXB, HIBADH, HPF1, IFITM2, IGF2BP1, IMPA1, IQCB1, ISG15, IVNS1ABP, KARS1, KCNG1, KDR, KRT8, LAPTM4A, LNP1, MANEA, MATN2, MBP, MCUB, METAP2, MFAP2, MFGE8, MPV17L2, MRPL23, MRPL28, MRPL52, MRS2, MYH9, NAE1, NANOG, NAPRT, NCAPD3, NCKAP1, NDUFB1, NDUFC1, NHERF1, NME2, NMU, NPLOC4, NQO2, NT5DC3, NTPCR, P3H2, PDK1, PDLIM1, PHC1, PHC2, PLXDC2, PMAIP1, PMEL, PNO1, POLR2C, POLR2D, POLR2I, PPA1, PRKCQ, PRORP, PSMA7, RAB17, RAB20, RASL11B, RCAN3, RMI2, RNASET2, RPF2, RPL13, RPL14, RPN1, RPS2, RPS23, RPS26, RSU1, SCAI, SDC1, SDC2, SELENOI, SERPINE2, SFRP2, SLC19A1, SLC1A5, SLC25A24, SLC2A8, SLC35F2, SLC7A8, SLFN13, SMC2, SMPDL3B, SORL1, SPARC, SPATC1L, SREK1IP1, STON2, TAF13, TBXT, TCF7L1, TCP11L1, THAP5, THUMPD1, TMEM260, TNIK, TRAPPC5, TRIM6, TRMT61B, TTF2, TUFT1, TXN, USP53, VASH2, VIM, VWDE, YIF1B, YWHAB, ZNF215, ZNF28, ZNF331

Column: 41467_2023_42016_MOESM6_ESM.xlsx-Figure_4c_top30-gene_name
Caption: Source Data
Genes (28): ADA2, CCKBR, CER1, CERS4, DKK1, DNAJC15, FBLN1, GATM, GNAS, GSTO1, IFITM2, IFITM3, IVNS1ABP, MRPL28, NME4, NMU, NT5DC3, P3H2, PLXDC2, RAB17, RAB38, RPS10, RPS26, SFRP2, SLC25A24, TRDN, VIM, WARS1
